Paper: PMC4195866
Gene lists read by software from the paper's tables and supplementary files (Rummagene). Names were converted to human gene symbols, whatever the organism studied; row order is not kept.

Column: 12929_2014_Article_95.nxml--Unnamed_4
Caption: miRNA families in Table 3 were selected for further dissertation in this work (Table **4**)  Metastasis-associated biological functions of selected target transcripts of miRNA-5p and -3p sister pairs 1IGF1R*MYC*ZEB1NLKTHBS1*KRASPRKACBTLR4*IL13*DLX5ACTBZEB2FGF4ZEB1*ZEB2*PRDM6MLH1ATMCLDN1TP53*E2F1*CD44MYBHIF1A*KRAS*CASP7PCNA
Genes (16): ACTB, ATM, CASP7, CD44, CLDN1, DLX5, FGF4, KRAS, MLH1, MYB, NLK, PCNA, PRDM6, PRKACB, ZEB1, ZEB2
